Paper: PMC10768725
Gene lists read by software from the paper's tables and supplementary files (Rummagene). Names were converted to human gene symbols, whatever the organism studied; row order is not kept.

Column: Table2.xlsx-Sheet1-Table_2_CRISPR_in_researches_related_to_therapy_resistance-associated_genes_in_lung_cancer
Caption: Click here for additional data file
Genes (13): CASD1, ERCC1, IGF1R, INPP4B, KEAP1, MAP2K1, MET, NNT, RBMS3, RPS6KA6, RSF1, SLFN11, YAP1

Column: Table1.xlsx-Table_1-Table1_CRISPR_technology_in_functional_studies_for_genes_concerned_with_tumor_initiation_and_development_of_lung_cancer
Caption: Click here for additional data file
Genes (18): ABCG2, CAMKK1, CD38, CTNND2, FGA, GOT1, GRM8, HDAC2, HPGDS, IGF1R, KEAP1, MET, MFN2, PTEN, PTK2, RSF1, USP15, YAP1
